Paper: PMC9467871
Gene lists read by software from the paper's tables and supplementary files (Rummagene). Names were converted to human gene symbols, whatever the organism studied; row order is not kept.

Column: mmc2.docx-3-Target; mmc1.docx-3-Target
Caption: Supplementary data 2
Genes (5): MMP9, CXCR2, CXCL2, GAPDH, CXCL12
